Paper: PMC4098778
Gene lists read by software from the paper's tables and supplementary files (Rummagene). Names were converted to human gene symbols, whatever the organism studied; row order is not kept.

Column: 1471-2105-15-123-S3.pdf-1-Name; 1471-2105-15-123-S3.pdf-2-Name
Caption: to 1 if a specific subsequence was single stranded, but otherwise 0. Additional file **3**  Additional file 3Supplementary Information. This pdf file contains the description of the performance measures, supplementary figure and tables  Click here for file
Genes (15): AGO1, AGO2, AGO4, CELF1, CPEB1, CPEB4, ELAVL1, HNRNPD, PABPC1, PUM1, QKI, TNRC6A, TNRC6B, TNRC6C, U2AF2
